Source: Rummagene, which extracts columns of genes from supplementary tables. Genes are given as human symbols even where the study used another organism, and not in the table's order.

Genes (5): IL6, TJP2, IL10, OCLN, TJP1
Column: Data_Sheet_1.docx-0-gene
Caption: to our previous study (6). The primers used in this study are listed in **Supplementary Table 1**  Click here for additional data file

Paper: PMC9344877
